Gene lists read by software from the paper's tables and supplementary files (Rummagene). Names were converted to human gene symbols, whatever the organism studied; row order is not kept.

Genes (245): FOXA3, KMT2E, CCR6, LST1, RPS3, ALOX15B, CAMK4, GRB2, DUSP21, MED12, NCK2, NECAB3, PACSIN3, SPARC, IL23A, FANCL, AKR1C2, PSMC2, CLK3, NLRP3, PPID, GUCY2F, KLF1, PCCA, POU3F4, GK, TOMM40L, HMOX2, DNAH11, SHC1, CSF2, YAP1, DPYSL3, CTSD, CLIP3, HTT, B3GAT3, GBP5, PAXIP1, CEBPD, RPL23, ST3GAL1, AMFR, JPH3, NUAK1, CXCR6, TGFB2, NUBPL, CALHM2, PI4K2B, REXO4, SLC22A14, MLLT6, NEUROD2, TRAF3, CEL, GAN, NRG4, PSMB3, RAC3, SLC25A28, ATP2B3, ZNF503, GPR37, LIMK1, PLAT, BOD1, HAND2, SLC39A11, MRPS31, GALNTL5, PLPP1, PRR5L, ASPH, DICER1, RABGGTB, MAPT, OLAH, PACSIN2, CROCC, MAGEL2, ELK4, CCNH, OR8H2, FZD8, EGR1, MACROH2A1, ACAP1, SPPL3, SEMA6A, SERPING1, PTK2, TECRL, APLP1, ECT2, H2AC4, EPHB2, ANGPT2, IFNG, PLP1, IGF2, TRIM29, WNK4, PIGR, CCL19, PCSK9, NFASC, INPP1, BCL2L1, RTN4, MYD88, IL2RB, PPP2CA, INSR, EPS8L2, SEMA6C, C1QC, CD44, GOSR2, MCEE, OSR1, ABCG2, SLC26A3, CNGA3, CXCL13, SFPQ, DSCAM, KRTAP9-3, C5AR1, HSP90AA1, TBC1D5, STYK1, RDH8, TOB2, TFIP11, MAGED1, PTGER3, GPR152, ACOX3, IFT70A, KPNB1, CARMIL2, THEM5, VEGFB, CFAP45, TMEM175, PIK3R1, MFGE8, LIPC, GOLPH3L, PLA2G10, KLHL9, CDC73, EFR3A, ACSL4, HSPA8, CRYAB, H4C5, ETV4, GNAI2, SPEF2, VPS28, PAM, IFNA2, CEP290, TPR, RIPK3, SQSTM1, SATB2, LRRK2, CAP1, DNMT1, PRSS35, SLC12A5, NME5, SSC5D, CCL11, RAB40A, CCT5, H4C4, PNKP, KLHL22, SGSM1, TRIAP1, ATP4A, ANAPC2, DIAPH1, ZNF541, PDK2, KRT14, INTS11, CEP250, CHRNB3, TGFB1, RPP38, TLK2, PLA2G4A, NDUFS2, PTTG1, KDM3A, AURKC, CRIPT, TICRR, USH2A, LMX1B, ANG, USP12, STAT5B, SLITRK4, OR2AT4, FSHR, RYBP, NEUROD1, GREM1, CYCS, LATS1, INSIG2, MEF2D, VAPB, RORB, PLCB3, VDAC2, IVNS1ABP, F2RL1, KLF2, AGFG1, VBP1, MTCL1, ATM, SRRM4, FGF1, PSMB4, DLK1, UBE2B, FFAR1, KCNC2, BSN, SPTA1, TSC1, CSRNP1, PIGK, PKIB, SLC37A1, MDM2, RICTOR
Column: pone.0200003.s006.txt--Unnamed_618

Genes (242): SIPA1, ZP3, INHBB, EIF4H, PEMT, INS, KIRREL1, CXCR6, PPP1R35, HSPG2, GPS2, RUVBL2, GCKR, MPO, MYBL1, ZNF16, GGN, VEGFC, PSAP, IPMK, KCNB1, OSM, CHCHD5, HOXD9, DLX5, LLGL1, ARHGAP26, JUN, IRS2, MRPL21, RMDN2, CALM1, SLC25A45, GZMM, ACVR2A, GRB14, SIRT2, CDC42BPA, CCNL2, FSAF1, CCR7, BANF1, ALOX15B, CALY, AATF, C2, PLXNA3, FGF3, OR2Y1, S100A7, ANGPTL6, POLR2G, KGD4, CHTF18, ANGPTL1, GLP1R, ARAP1, MAGT1, CD27, HCN1, SNIP1, NYAP1, NDUFS8, PLXNA1, RAMP2, ACSM1, ANKRD17, ZNF675, WNT7B, NR2C2, SNX16, GOLGA2, PCSK5, SCTR, TSPY1, ADRA1A, VAV3, MTBP, TAP2, AMDHD2, GRPEL1, NKX2-8, USP30, SLC7A9, NME1, RNF111, GSK3B, DLG4, KIF20A, ATP1A2, SST, RPSA, RCHY1, GPER1, FOLH1, ZKSCAN3, ECE2, CCL16, BAG3, ATP13A2, CCR9, MET, STK16, MICAL3, APAF1, CLIP1, MEF2A, EXOSC10, SLC37A4, PIK3R2, PLCB4, MUSK, RNASEL, PSMB8, PCDHGA3, SH2B3, EPHX1, RPS6KL1, C7, TUBGCP4, NEK8, SSTR2, KIF21B, LILRB4, ZYG11B, BACE1, CFAP74, ROCK1, VAPA, PAF1, EVX1, JPH4, UPRT, LRFN3, SMARCA4, OTUB1, CAT, PSMD1, RAD51B, DTX3, MAPK8IP1, NDUFS6, LGR4, ELL3, MAPK8IP3, DDX55, AKAP8L, HNRNPH3, SELENOS, ASNS, ACAA2, KIAA0586, PLA2G4A, YWHAH, ALOX12, GPRC5B, PYDC1, ERI2, CTDP1, PAPPA2, GDF2, LSM7, EDDM3A, VAMP4, ATP8A1, UGT3A2, NDRG1, MPG, ADRB3, CEACAM5, KLF4, HERPUD1, IFT54, HEXA, BLK, AKAP6, ANXA13, MYL9, FAS, RET, INHBE, YAP1, HCLS1, SALL4, CHRNA3, RPA3, CST2, P4HB, LPXN, OR4C5, GDI1, MST1R, FBLN1, ICAM1, IGHMBP2, SNX2, RPAP2, SYT1, BAHD1, REEP2, CARTPT, MTTP, AP3D1, CTNS, ARG1, ZNF613, TAS2R4, MARVELD3, HOOK1, NRK, THBS1, IL5, NR1H4, DNAI2, HES1, SRCAP, ILK, FIGN, MC5R, RPS25, DNAH5, NSMAF, SEMA4F, CCR2, BRPF1, ADGRL1, SLC9C2, GTF2H1, GLYCTK, HNF4A, OTOF, FGFR1, MRPL14, MT3, CSNK2B, PTGER4, CNOT3, MRPS12, KALRN, CCL21, CADPS2, ANKRD27
Column: pone.0200003.s006.txt--Unnamed_619

Genes (244): SORBS1, KGD4, CTSF, MIA3, SHROOM3, KCNJ10, ZACN, ETV5, HECTD1, FGF23, PFDN6, NOS1, HDAC6, MBP, TRPV1, ATP2B1, SPAST, IRS2, NR1D1, ANO2, POLE2, GAPDHS, CRYGC, PYDC1, MYADM, PKN1, NRP1, EYA3, ARHGAP35, TEX15, CCKAR, ID1, RNF4, SCGB3A1, H3C3, KRT9, STYX, PROX1, ZDHHC6, ATOH1, ZFY, FGF18, MRE11, SYCP3, PPP1R1B, VIM, FCN2, SP5, EMP2, PDGFRB, MASP1, ACSL1, PDIA3, FGF8, SLC9C1, OSR1, MYO1D, DNAH2, HEATR1, INSR, INO80, TUBB8, CXCL8, ADCY6, GCG, HS3ST4, GSTP1, PLOD1, HFE, MEF2C, SACK1D, ATP5PB, SFXN1, PRKAG2, VPS29, CD93, STAT5A, OS9, HCN1, PHF12, KRT26, LIF, PDE4A, MTX3, SP3, ANPEP, APBA3, ATP5PF, CREBBP, SDC2, C8B, SPDEF, TFE3, CPNE6, F2RL1, RPS18, MEAF6, MTIF2, UBAC2, FBXO4, IP6K2, BCL2A1, CHAT, VPS41, MEIOB, FRYL, SYT2, GK5, KLF17, RRM2B, VTN, UGT1A1, AIP, CTH, SMUG1, ITPR1, NME3, RGS19, SDHAF1, LRRK2, CELF4, AR, NDRG1, B2M, PARK7, CD5, HOXA11, MUC17, TBC1D20, CDK7, HEY1, ADAMTSL3, FGR, PCP4, SNAI2, WDR35, ERRFI1, XIAP, RAPGEF1, CDKN1A, EGFR, NOD2, PLD6, HOXD9, DLG4, GABRA5, PARL, PTGFR, GRK7, FLRT1, PSMD9, OTUD1, SLC44A3, TAP1, S1PR5, NEDD4L, CACNA1F, CDON, EPS8L2, ZNF138, RPL27, IFNK, MAP3K11, YWHAB, SERP1, HOXD3, TUBG2, JADE1, PSPH, PCDHGA11, NR4A3, BDKRB1, MTMR2, SRGAP2, ITGB7, DDB2, NUP88, TNFRSF1A, STOM, PDPK1, HCFC1, PRELID1, MIS12, LUM, PCOLCE2, SLC67A2, SIRT3, MRPL32, IL3RA, CXCR3, COX8C, PIN1, RASL11B, GPER1, CEL, STK33, MED1, FBXW7, GRIA3, NR5A2, RAF1, ACADM, RNASE10, PPP2R1A, VPS4A, SREBF1, RACK1, RETREG3, ACY3, LPCAT1, CDC23, SETDB2, PLA2G5, UNC13A, CASQ2, FLT3LG, CLCN3, GDF7, PSME1, FOSL1, LRP6, SCGB3A2, GPHRB, SNRPB, RAP1GAP2, SCLT1, LAMA4, SPARC, BMP5, PIWIL2, CALM3, IL1R1, AKAP5, SOD2, C3, RPE65, PRPF3, GID8, TTN, GPR37L1, ARRDC3, ZSCAN1, DDX39B, ANGPT4
Column: pone.0200003.s006.txt--Unnamed_620

Genes (246): SKA1, SLC2A8, NANOG, PIN1, LHX4, LAMTOR1, DPP4, HPX, KLHDC8A, AVPR2, SPTLC3, STAP1, PSMC1, DYNAP, EPHA7, MYO19, NCAN, PTGIR, ARHGAP39, TTLL5, BECN1, SLC27A1, IL12A, PSMC2, PTH1R, ATP6V1G1, NEK2, CXCL9, RAB39B, CD38, EMP2, OR51S1, MITD1, ADAM9, CDK15, NEK7, KCNJ10, PSME3, CRYBA1, IL1B, PARP1, SENP3, EDNRA, ERCC8, SWAP70, RGN, TBCD, VPS8, GPD2, RTN2, MYLK, DCTN6, CSNK2A1, TIMM23, ANKH, DNM3, NRTN, MARK4, POSTN, LCE4A, OGFR, SNRPA, KNSTRN, TPH1, CNGA2, CTNNA1, CIB1, GCSH, ATP13A4, ZNF586, OR2D2, BCL2, RAB3GAP1, FCN1, DUSP26, DOK2, EHD3, SLC11A1, TNFRSF21, BCAR1, FAM20B, NOTCH1, ADGRA2, ITGB1BP1, PLA2G2F, RNF6, SHC1, HLA-DQB1, LPAR1, SHTN1, UQCRQ, MACF1, PEX12, TGFB2, POLR2H, CDKL1, FGF4, ERAP2, COPS4, FOSL2, ANAPC10, CABP7, MTCL1, P2RX7, SLC10A1, AR, KCNQ5, KYAT1, RBMY1D, PAFAH1B1, POLR2E, TNFRSF12A, CXCL10, BIRC7, PJA2, TSPY4, USP19, SMARCC2, PGLYRP4, PFN2, ADCY5, MMP24, LIG4, PTK7, TWF2, RPS6KA1, ADRA2A, VPS50, PRKDC, EGFR, SPRY2, ZC3H3, ATG5, HARS2, ZNF384, MAFB, OCSTAMP, RAB33A, FGD4, GGA1, AP2M1, RPS6KB1, RNF144B, NGFR, ALOX12B, FGF2, HIP1, ZNF710, GNG7, KCNQ2, FBH1, BMP7, QKI, IFT172, ADH4, HORMAD1, CDK5, ADGRE2, KIRREL1, RPS15, MORF4L2, KIF20A, BLOC1S4, WDR81, NSMCE1, TC2N, CNTNAP4, KDM1A, MROH7, OPRM1, MRPL35, LPCAT1, PTGS1, BMPR1B, MC4R, ATM, FMR1, GRIN1, PIGU, ALOX5, ZKSCAN8, COX5B, TGFB1, GCNT2, CSNK2B, FLVCR1, MAP1LC3B, MYH3, MAGT1, CYP27A1, BCL10, GAS2L2, RBPJ, TRIM8, SPON2, POLR1D, ARMCX3, PSMA8, SDC3, TFE3, RPL37, ALOX15, GLI1, ZRANB3, CXCR4, FNIP2, GLYATL3, TP73, ZMYM4, OR6C4, HTR2B, CLU, P2RX1, EGLN1, SRC, WIPF3, TAF9B, PTDSS1, TNS2, LIN28A, AKTIP, TALDO1, PPP3CB, SPMAP2, IL22, FMNL1, SCRT1, RRAS2, SERPINA5, GLB1, RBMY1F, PLXNB1, SPPL3, STAT3, SH3BP5, RMDN1, TAC1, CXCR3, OR2A5, PPP2R5C, GFRA2, KCNK9, NEDD4L, LUC7L3, CSNK1G1, STK39
Column: pone.0200003.s006.txt--Unnamed_621

Genes (249): ZNF451, DDRGK1, SIX2, MAP3K12, PES1, GDF11, HAGH, MGARP, FCMR, LRRK2, NEURL1, C5AR1, EIF5A, GNL2, GPD1, GPI, STX12, GEN1, GJA1, PAX4, PARP10, IL12A, EIF2AK3, SYNJ2BP, PAEP, SPTBN1, SUPV3L1, SNAPIN, DAG1, FAM13B, DTYMK, PML, DEFB135, CCR5, ERCC8, ACVR1, TSSK3, FGF11, HMOX1, RIPK1, MFGE8, SLC26A7, CD2, PLAC1, SYT16, FOXH1, HSPG2, PTCH2, PARS2, RPS2, PAPOLA, OR2A42, RIPK4, AURKB, MYCBP2, STBD1, ZKSCAN1, SEMA5B, NR4A2, RNF32, MYOD1, IFITM1, COX6B1, PROP1, PMCH, S100A13, NACA, APOA4, ADH1B, HSFY2, ZP4, IQSEC2, SELP, RETREG3, FLT4, DAB1, RANBP2, PCNT, GRIA4, SOX15, ERRFI1, GLRA2, SLC2A8, OR52B2, SNX11, CACNA1B, MRPL23, EHD4, COX4I2, KLHL2, NPY, FBH1, CALCA, CNTF, COL6A3, CSNK1G2, ABCD2, APOBEC3D, BAK1, MAPK15, P2RX4, GOLT1A, GAPVD1, HDAC1, BSPRY, MBP, CAMKK1, ATP6V0D1, OR3A2, ASCL5, ICAM1, IL1B, TOMM20L, SLC35C1, SLAMF1, PSMD13, BMP4, CPAMD8, FRMPD4, PTK2, SMAD3, ELF4, POLR2I, LELP1, CDK14, FGD3, IRAG2, MST1R, CNP, GPM6A, RRAS, CENPF, OR8K5, HOXA7, BCKDK, RARA, SESTD1, HSP90AA1, MEF2C, HPGD, APC2, CMTM7, PANK2, RAB3GAP2, BRK1, GTF2I, MMP24, HDAC10, PTPRO, TLR1, ZNF407, COX5B, PPP1R3C, SLC32A1, FAM32A, RAB14, S100A4, KRT20, USP7, SULF1, DELE1, F11R, ZMYM2, DYDC2, VIL1, TRPC6, FGF1, FIGNL1, HTR2A, UGT1A1, TYROBP, CALCR, TIA1, ABHD2, GPSM2, MED1, SPTBN2, JAK2, MACROH2A2, PRKACA, GNA13, CXCR3, SLC11A1, RPL36A, GDF6, CDK2AP1, CUL1, CEPT1, H2BC18, CYCS, GALT, GPRASP3, FANCF, PLA2G2D, TACR1, CENPK, RAD17, DNAJC6, RIC8B, PCDHGA8, TGFB2, CLOCK, BIRC6, SLC13A2, KRTAP10-8, ATP6V0C, SERPINA9, DNAJB2, HNF1B, DDB1, PSMC3, KIDINS220, HEYL, PIK3C3, YBX2, CIMAP2, NADSYN1, MAFG, TERF1, CYP7B1, CCL7, RAD51C, RSPO3, IL34, PTH, FURIN, ZNF16, GIP, OR10G3, RTEL1, STX4, TFRC, MTMR8, TK1, CXCL12, SARM1, NRG1, MSX2, P2RX7, OR13C4, ROBO1, SEMA6C, DUSP1, EIF4E, MTFR1L, KIF18A, YAP1, MTOR, CCDC63
Column: pone.0200003.s006.txt--Unnamed_622

Genes (244): PTHLH, ZNF280C, CPN1, SMG1, BHLHE41, ARF1, TSPAN15, PNOC, GSTP1, BBS4, LTA4H, NTRK1, ABCA7, NRTN, GPR31, RHOXF1, STK32A, OR5W2, WDR43, PCDHAC1, FZD8, FMR1, DLX2, ACAD10, CSRP3, SCN8A, HERC1, NTHL1, GOPC, NMNAT2, EIF3E, BBS2, SPINT2, STK26, RALGPS1, GLYCTK, GRIK1, INS, PCBD2, TXNDC2, UGT1A4, ARHGEF12, GABRR1, SDCBP, ANGPT2, EPHA4, MAPK8IP2, SGO2, RNF111, SSBP3, APOC1, OR5AR1, CDON, OR52E5, DEGS1, BRCA1, RPL15, BAIAP2L1, OXCT1, GPR171, KAT2A, TP53, RAD21L1, TBL1XR1, RNF43, DNAJA1, OXTR, KLF6, LGALS9, ALG9, ZNF24, THY1, CRX, NLE1, NUTF2, MEGF8, GCNT3, ST6GAL1, SHH, RTN4, SHROOM2, OR7E24, LRP5, MYO10, CHCHD1, LRRC4B, PODN, SPINK5, COG7, PCDH9, GREM1, ADCY10, UQCR11, CKLF, NEK10, PLAGL1, PSENEN, PTCH1, NFYA, RAP1GAP, OR52I2, DDX41, CLIP3, FYB1, CACNB2, NR0B1, PLEKHG6, COLEC10, HSPA1A, FGF1, FBXO11, MAPKAPK5, SF3B5, FOXP1, CPEB3, RAC2, PAPOLA, ECM1, VDR, GALR1, RAP1A, RPL7, APOE, LPL, GNAS, DEFB103A, OSR2, APOA1, NDUFS8, STAB1, KCNT2, HMGCR, PSMD11, ADORA1, RAMP3, MLLT1, YWHAH, DTL, AKT2, DCUN1D1, EGR3, ACTN2, LAT, PYGO2, ATP6V0A4, BTBD3, ACVRL1, ABCC12, ATP6V1G3, PRODH2, GTF2A2, OR11H4, TRIM6, PSMB5, MAPK3, PRAMEF6, SARM1, POLD4, CACNG8, SEC14L1, VEGFB, JUN, ZNF792, ELSPBP1, DNAJC5, CALB2, NGB, PNP, MT3, TGFB1, NDUFB3, PAFAH1B1, ACTN4, ST6GALNAC1, MTMR2, NRG3, SLC39A3, PGM2, SPIC, NCKAP5L, EMC7, GATA3, RXFP4, ROCK2, APEH, WDFY1, PDE4B, PNPT1, CXCL13, KCNN1, CAPZB, NEUROG3, BUB1B, PRKAR1B, TBC1D2B, EDNRA, GIP, PLA2G4D, COXFA4, CLASP2, CAMK1, STKLD1, SCFD1, PLD1, IL22RA2, CD24, TBX6, LIFR, USP51, DEFB136, KLK7, NDUFB9, GPER1, SBF2, SLC25A17, TRPM2, CCNK, ANAPC13, SULT1A2, ARC, POLR3GL, PARP3, NCOR2, PTPRM, MAPK8IP3, SLC1A3, LGALS3BP, IL2RG, MELK, BPIFA1, AREG, RGS11, CHRFAM7A, TWF2, ADAMTS12, KLK10, PLSCR3, FGF10, CDH5, DRD1, MYO6, GPI, TRPA1, CHD7
Column: pone.0200003.s006.txt--Unnamed_623

Genes (243): MMP2, DBNL, RAD51C, DCSTAMP, GLRA2, IRAK2, MAPT, NDP, KCNJ18, CSF2RB, ARSA, DHRS3, RAD18, ERCC6L, UMODL1, UVRAG, RPL10A, TSPYL2, CD8A, MYCL, NPAS3, SCN3A, ENDOU, SMARCA4, RFC1, OXSR1, ZNF154, CCR1, SEMA6D, TPGS1, LRRTM2, USP12, DCPH1, SUB1, ATM, PAK1, RCHY1, DMC1, CADM2, SAP30, WNT3A, ZNF318, PIAS4, HAS2, PDGFD, ATP1A3, TERT, ARHGAP35, RDH12, TBC1D22A, ELL3, PKM, SYNDIG1, REEP3, EVL, LMO7, FKTN, BANK1, UMOD, PRG2, PHF1, HORMAD1, IKBKB, CETN2, TCF3, FHL1, RAB5A, COLEC12, AKAP9, WWC1, BMF, ESAM, CYB5D2, DOCK7, DEFB134, ADAMTS5, DUT, PSEN1, AGRP, HMOX1, OR11H6, SLC4A10, PIGF, CST2, HEY2, JUND, ADAM30, CALCOCO1, RAB11FIP5, COMP, AKR1B1, DERL1, P2RY13, LGALS9, GDF15, CMTM4, RET, GPR55, PPP1R15A, NTN1, MAPK7, PTK2, OR14L1, RASAL3, GAL3ST1, NLK, BCKDHB, MRPS12, TRIM38, AKAP8, NIPSNAP1, PLK3, GLUD2, CDK16, ATG9A, GJB3, NOL6, CRIM1, MAP4, TYRO3, TGFB3, NFKBIA, CENPH, BOD1L1, CDX4, TMED2, MYOD1, H1-6, CD24, AGAP5, IRF4, OR6F1, WNT7A, RDX, ATG5, STK38, ARTN, MATN2, NAP1L5, KIFAP3, NODAL, FGD2, ARSB, XIAP, NPPC, RHBG, SCN5A, AKAP7, NABP2, MCL1, BAG6, NPFFR1, ZNF7, UBC, OTOGL, VASP, CTNND1, TPCN1, EIF5A, SPINT3, STRAP, KCNE1, PSMA4, LIG4, FSHB, BIK, HSP90AA1, VPS33B, ING2, SENP2, PIK3AP1, PSMB11, PDCD2, FCAMR, CCL7, METRNL, PPP6C, PARD3, RPS6KB1, RSAD1, NET1, ZNHIT6, TBK1, DENND6A, KITLG, ITGA1, RPS6KA2, CP, VKORC1L1, D2HGDH, BMPR2, GALNT12, NUP37, COL1A1, CLIC6, TMOD2, OR2A7, SIGLEC9, FBXO7, WNT16, EPHA2, OR51E2, SYT5, HNRNPK, SUN1, QRSL1, RIPPLY2, SPRTN, ANGPT1, YWHAZ, CD84, ODAD2, RASSF10, PTH1R, CNGA4, NUDT7, FGF10, CCT6A, RAB19, GLIPR2, PCDH7, SNX27, DUSP9, PSMD10, NOD2, PLA2G6, KRT2, COA1, ATP5F1E, PDE9A, HCRTR2, COL5A3, SLC25A14, ANXA7, DUSP10, SPATA20, ATP1B4, FZD4, CLDN4, OGG1, KCNH1, SSTR5, MTMR3
Column: pone.0200003.s006.txt--Unnamed_624

Genes (244): PIGO, ARK2C, KIF14, SMARCD1, NPFF, TAAR2, FBXO7, NRGN, ATP8B3, ENTPD2, SELP, SNX33, MT3, PDXK, ULK3, DNMT3B, CCDC47, ADM, FGF6, AFP, SPMAP2, PRKCD, PSMB7, LRP8, PPP2R3B, LYN, OTC, RGS11, CNTFR, STK26, EGFR, CYP26A1, PPP3CB, SHROOM2, DDX59, H2AP, CIB1, MTNR1A, PRAF2, KCNJ4, CSNK2A1, LRRN2, EDA, GRM3, EREG, TOR2A, TLCD3B, SIPA1L1, MEF2A, GRK2, TET1, CEBPZ, RGN, ISL1, DVL1, GXYLT1, IL33, TERT, NT5E, AQP1, RGCC, WNK3, CA2, HMOX1, GSTO1, LMO7, DCTN2, CRNKL1, PALLD, YBX3, SEC24A, SPATA6, NOD1, WT1, DHRS3, SLC25A33, EIF1AY, TLR1, TFAP2E, PRKDC, SERPINA1, CDC42, CRHBP, POMK, IRF1, ZNF516, PSMD11, VN1R1, MSN, PMEPA1, ZCCHC7, SLFN12, HTATSF1, RPS15, CD86, TOP2A, HMGB1, CYGB, RPL13A, RPS6KA1, MAPDA, WASHC1, NRXN1, CNR1, SIGLEC8, CYP2A6, RIMS1, SUB1, SAE1, EVI5, GABPB2, MACROH2A1, PLN, UNC79, TRAF2, RBM5, KAT6A, HAND1, NR1D2, ALOX15, AQP7, GCLC, PLA2G2A, EPAS1, OGDHL, PROM1, HOOK2, GRIA2, GCNT2, CCDC22, INTS3, ZP3, GPR37L1, EPHA2, LILRB2, EHF, AIF1L, TTBK2, SEC22B, TBC1D22B, PPP1R12A, RAB18, HIPK2, FGF9, CTSV, CCNB1, CD4, WDR5, PDGFA, CLU, FURIN, PRKCE, OR2L5, PSMA6, KLHL40, ERN1, PSMD6, SYBU, TYRO3, NFKB1, FOXA1, TRIM28, RAB1A, CD109, CHMP2A, NF1, ZNF770, OR6B1, IGFBP2, SFXN5, ADAMTS9, TNPO2, ARHGAP33, FBXW8, SKI, HHEX, KCNJ8, SYNE3, CAMSAP3, RAB22A, CHEK1, COPZ1, SLC10A4, ADAMTS20, ERAP1, FZD5, NODAL, P2RY4, CACNA1H, ATP6V0A2, LAIR2, MAPK15, PTH2R, FLT4, ASCL1, ACTR3, SLC23A2, ABCB4, P2RX3, SLC38A9, BIRC2, NDUFA13, AVIL, GNG2, ANXA5, FOXM1, SNX13, SGCG, H2BW1, PDE1B, HMGB2, STAP2, H2BW2, MPC2, THBS4, FGFR1, CHRNA3, ZFR2, MAP2K1, CSPG4, ROM1, POFUT1, SCARA5, APBA1, IDUA, DLGAP5, NME6, KLRK1, INO80D, CABP4, NOS1AP, CCL5, NR5A1, MKKS, TPX2, TGFBR2, UGT1A9, INHA, CDON, BABAM2, EEA1, MME, PARP1, ZNF12
Column: pone.0200003.s006.txt--Unnamed_625

Genes (241): KRT33B, TRPM7, F2RL1, KNSTRN, NUP98, TNFSF15, NKX6-2, IFI16, HPX, CHIA, HGF, KCTD4, GFUS, SEMA4B, VIP, PSME3, VHL, RASEF, WNT4, KIF6, ALKBH1, H3C11, VANGL2, CNOT1, MRPL13, LAMTOR1, SELENOI, INPP5D, TRIP13, PA2G4, LARGE1, PKD2L2, MGAT5B, CHTF18, XYLB, S1PR1, PSMA5, PSMD6, LGALS1, PSME4, BAK1, EN1, CD300A, DHX34, CITED4, APPBP2, MED24, PKD2, TRAPPC3, FGF21, DMD, ALG1, PCDH7, UBE3A, IL2, SERPINB11, NR4A1, PIGR, VPS52, ICA1, S100A7, GATA2, ATP5PF, GALNT8, MEF2B, JUND, ESPL1, CLTC, PTPRU, XRCC4, HACD3, CX3CL1, PKNOX2, CDK9, USP9Y, TNXB, PREX1, UHRF2, YBX3, WNT3A, TP63, YKT6, CDX4, INPP5K, STK11, PI4KB, OR4C46, CUL4A, CX3CR1, DDR2, IP6K3, RGS13, GRIK3, TMPRSS3, SPATA25, IL1RAPL1, STMN1, OR52E8, MAL, APP, TBC1D1, OR13A1, MRPS15, ARIH1, XIAP, POU4F1, CCL7, PIWIL3, MTARC2, RHOA, HECW2, BCL11A, TNFRSF10D, CYP24A1, TAMALIN, KCNMB4, NFYB, SLC30A7, TKT, TGFBR2, NUTF2, ITGB3, KCNE1, TLL2, TGOLN2, NUP133, IGFBP6, CD36, BIN1, ADCYAP1, CALY, FXR2, GLRA3, OR4L1, IGF1, CHUK, POLG, TAOK3, FOXN3, DTL, COL1A2, BGN, IL6, SYT16, PSTPIP2, APOB, TULP3, MARF1, XRCC5, CMPK2, PAPLN, CA10, VPS37D, KRTAP21-2, SELENBP1, POMC, RPS6KA2, FBXL5, FZD4, PAG1, PSEN1, POU2F3, HHEX, L3MBTL2, NCK1, USP6NL, PMS1, USP17L2, FGF18, BTBD2, RGS9, PPP3CA, SETSIP, CTCF, FASLG, NLRC4, PTHLH, SDC2, CDCA5, IL23A, EPHA4, PTEN, COX5B, NPAS4, ALOX5, PSMD12, ACADVL, VAMP2, NLRP2B, GCC1, POLR1G, STK32B, SNRNP35, SRC, OR10G7, SECISBP2L, RPS15, ALOX12B, MAPK1, LST1, PEX2, RALGPS2, KIF18A, PSG3, NCAPD3, GBP5, ATXN3, SLC4A1, CIRSR, PIP5K1A, SPOCK1, PPIP5K2, OR1D2, CXCL9, PSMA3, CHRNA10, ZKSCAN4, USP13, VPS37A, DTX1, ERBB4, GHRHR, AR, CEP162, CAV1, PLCB2, PLA2G2D, EZH2, AGA, RPH3A, UBA52, MAPK6, MRPL32, PRMT1, OR6C2, MRS2, ITPR3, MPP3, ALS2CL, STX19, MOGAT3
Column: pone.0200003.s006.txt--Unnamed_626

Genes (244): CD27, SGK1, TRPV4, BASP1, DMBT1, CHST14, NTF4, AURKB, RPS6KA3, ACVR1B, OPRL1, LILRB1, RPL6, NACC2, HTT, GRM6, DAXX, AGAP6, RAE1, MAPK10, BDKRB1, METTL15, OIT3, BCAN, VTI1B, TNFAIP3, DEFB1, GDF5, ALAS2, ADM, SLC27A5, UGT2B7, CHMP2A, ITPKC, SAMD8, H2AB1, ZNF622, NRP1, SLC4A8, PTF1A, EIF2S1, SIPA1L1, LIN28B, ADAM2, ROR2, CD53, FGFR1OP2, KIF6, BCL11A, HELZ2, FFAR3, PRDM2, CIDEB, PRDM16, DMRTA1, MAML1, C5, MTOR, SOD3, VPS11, SERPINB2, STIL, MRPL37, PTGDR, EIF4A3, GC, RPE65, SOX3, NADK2, AVP, PRKRA, XRCC2, B3GALNT1, TPM1, ELK4, NRAS, PREB, POMC, CXCL10, PPP2R3C, SOX11, ITGB1, POU3F3, FRMD6, BMPR2, PLEK2, RAB20, TFAP2B, PSMD1, IREB2, ZMYM2, SLC24A5, ANXA1, TRAM2, FKBP1B, ADK, STIM1, GPR37, NUAK2, FZD5, NT5C3A, DAG1, CXCL16, EIF2AK4, STK25, MADD, CNMD, BARX1, SEC13, EFNB1, UFL1, PIEZO1, NOP53, CD74, SEPHS1, SPINK4, TTN, TPD52L1, GUCY1B1, PRKCE, PDCD6, CDON, RAD23B, IL3, MMS19, BUB3, PLXNB2, GNGT1, PPM1D, MLPH, ARHGAP30, ARF6, PTPRD, DLL1, KIF9, TYMS, ASCL2, PML, DIAPH1, KLC3, HLA-B, CDC42EP5, NHLH1, CCNL1, PLEKHG3, NDUFA13, EFR3A, AKAP13, CDKL4, RITA1, BSCL2, HAX1, RAMP2, IL33, TBCK, TRPC3, ITGB2, PAQR7, CAMK2D, HSPA8, TSN, PHF1, SEC31A, NEUROD1, EIF2B3, HFE, STMN2, ADSS2, H1-4, AXIN2, SLAIN2, CHMP2B, RCOR1, TAF1, PCOLCE, PABPC1, TIMM21, GPLD1, CDK5R1, NKX3-1, SNX24, DNTTIP1, NYX, MYOCD, PRKN, FUT8, HBG2, VWF, TPO, CDK9, SLC12A4, CDKN2C, PLRG1, ETV2, PAK1, DDIT4, GCK, S100A1, EMP2, CPB2, OTX2, CCBE1, PLSCR4, ITPR2, TRIM39, PPP2CA, FLRT1, GREM1, TAS1R3, KRT16, NBN, LONRF2, DCAF8, APC, UGT1A6, INSM1, CALR, ACOX3, IL15, P2RX2, SPESP1, CA2, WRAP53, GADD45A, ATL2, DPM1, STRADA, CCR7, MAP1B, SLC25A45, SMYD2, MAS1, TYRO3, SETX, PAH, MRPL52, FOXI1, DAB1, UBE2L3, FXR1, HOXD8, CYBB, TYR, MAFA
Column: pone.0200003.s006.txt--Unnamed_627

Genes (238): ZNF75D, HSP90B1, IL17RA, TRIP11, TICAM1, MKI67, TUBB, TRPM4, ADRA2A, CLDN10, TLR8, MRPS10, TRAPPC12, GDF1, ABITRAM, FADS2, RUNX3, CCL3, NHERF1, FLT4, JADE1, BRINP3, HSPA1A, CTSB, CNGB1, BRCA1, LDLRAD4, BMP4, IL7R, PIK3C2A, TBX20, CDK18, SYT6, RBCK1, DRAXIN, BMX, HDAC6, PLAG1, CSNK2A1, L1CAM, STX1A, TSSK1B, EDA2R, SLC48A1, PLA2G6, TFAP2A, RPS6KB2, TRPC3, MYRF, DENND1C, MKKS, PPP1R1A, RAC1, OR4K2, SRC, ANGPT4, PPP1R2B, CNGA3, HDAC4, DNAJC2, MAP1S, INHBC, HIGD1A, CENPT, EPG5, PRAME, ULK1, PSMC6, HSPA1B, ANKRD13C, ACE2, G6PD, RGS14, ARL3, GREM2, PPBP, TXNIP, FKBP1B, LMAN1, AIDA, HCAR1, POMC, CEP152, BIN1, TAS2R13, VPS52, PSMB8, SREBF1, PLCB1, CASQ1, DDIT3, SAMHD1, ABL1, AGAP3, CEBPB, ARF6, MRPL20, NPPB, ZNF562, RMC1, MAPK1, SELENON, ATP5F1B, MYOM1, BBS10, BFSP1, PGLYRP3, SPACA3, RGS13, STK10, TGFB1, LRRC26, ALKBH8, GBA1, C2CD5, SOX1, ABCA5, DVL1, HOXB2, CD74, DLK1, OGDHL, OR6C70, CCL19, GALNT16, KIF3B, MAP3K7CL, FGFR3, BLOC1S2, KLHL7, PAX4, CD209, TSPY10, KRTAP21-3, VAPB, ZC3H8, PLA2G4D, PINK1, ATP1B1, CD79A, PIBF1, CPLX4, AMBRA1, ENO2, OR6Q1, SLC25A25, RALGDS, BACE1, ATP6V0A1, ACAT1, DAB1, TMEM67, PIK3CG, DSCC1, H4C13, PHYHIPL, PCDHA10, VRK2, GNG2, SLC25A28, RCC1, H4C4, SPDL1, UBR3, RCN2, PLPP2, ERBB4, LYN, LRFN1, CLIP2, SMYD3, SLC34A3, RPL10L, HID1, POLR3B, CHSY3, CSPG5, CHMP7, TRIM38, ENTPD3, ATXN3, TIAL1, ANO4, PAK2, PRDM1, RPS13, ANK2, CALM1, TNFRSF19, TOM1L1, IL36R, TTLL5, ARHGDIA, VLDLR, PDE6A, DCAF1, PBLD, CRY2, ESRRB, NUB1, TEK, RTN4R, HCN3, DBNL, PRKCQ, SRSF8, DPYSL2, ELFN1, RBPJL, LAMTOR3, CRIM1, UBB, BUB3, CASP9, YAP1, FKBP2, HTT, SCN1B, SCTR, SNRPB, PPARA, MYNN, ATP2C1, ZNF488, USP9X, ITFG2, CDKN2C, LMTK3, ZAP70, YME1L1, ATP10B, GABRG3, COPB1, RPL34, MED7, PCDHA5, DRC1, CCL26
Column: pone.0200003.s006.txt--Unnamed_628

Genes (244): FXYD3, FADD, GRIN2A, TINF2, OAT, PIK3R2, XRCC2, GTF2H5, NR2C1, LTB4R2, DNAH3, OTX1, NABP1, CD2BP2, ZNF821, CPLX3, U2AF1, BMP10, MOGAT2, SLC4A7, PPP1R13L, NFKB1, ADRB3, PCLO, SIX1, CDC16, PLXNB2, ENPP1, BCAP31, QPRT, AMH, TOX2, ADRA1A, GBP5, BMPR1B, GTF2A2, FBLN1, CALB1, UNG, IGSF9B, DHPS, STAR, DLX5, ID2, SSTR3, CD8B, POM121C, VRK3, CD36, NODAL, MACROH2A2, CD3E, PIH1D1, ATP6V0A2, TAF5L, CARTPT, SEC24B, SLC11A1, RPL13, ABCF2, PDE6H, ZFYVE27, UCK2, MMP21, OTX2, DCLK1, PTEN, CLDN8, MICALL2, CLSPN, UFSP2, PPP2R5C, TOR1A, ATP6V1A, HPSE, CGGBP1, GH2, PDGFRA, NUDT5, TMEM237, EPHB4, HLA-DRB4, KCNC1, TXK, RAP1GAP, LEPROT, CHCHD1, SLC6A3, LARP7, DDAH2, SH3BGRL3, ERG, ADRB2, ITGA1, OFD1, SSTR5, SELENOS, EGR1, SDHAF2, IDH1, LRP4, IPO9, CREBBP, PCSK1N, APC, SOCS4, CIB1, ADAM17, STIM1, MRPS18B, ADAMTS18, H4C12, CRYGB, SERPINF1, TYRP1, SLC25A5, L1CAM, PPP3CB, ST3GAL6, DCX, H3C1, CCNE1, SLC39A12, CPT1A, PSMB2, SNX33, ITSN1, PNPLA7, KCNJ3, MAPK14, CXCL8, SNAP29, BIRC7, TIE1, PRKCZ, LTB4R, PYY, DCTN2, TNK1, KIF17, TGFBR3, PDE6A, PPFIBP1, PHF2, KCTD11, WAC, RPLP1, DENND1A, AGTRAP, DGCR2, POLE, MICAL1, RGL4, ENDOG, TAGAP, ZNF207, SHB, HAP1, MAD2L1BP, TBXA2R, PSMB6, IL2, PRLH, SPATA31A7, FOXA1, CCNB1, OTUD7A, RPS27A, CYP4F2, EIF2AK2, LEP, NLRC4, IL4, OR10A6, DCAKD, ARHGEF7, PTPRM, EPRS1, KYNU, CYLD, KLHDC3, PPP1R9A, NANS, CCNT1, CREM, GLP2R, NRCAM, PSMA8, IGF1, IL5RA, MYO1B, PLIN5, TUBB1, RAD21L1, INTS7, PSEN1, PLK3, MYLK2, OR8G5, TEKT3, SRMS, AURKA, GIMAP8, PLA2G4A, GSK3A, NPY, ECHDC2, RAC2, ERCC8, CARD9, GPRASP1, GOT1, GGTLC2, OR4A15, LEF1, PIBF1, MEA1, ALMS1, TRIM44, ATG13, ACTRT1, PPP1CA, SOX11, ZNF45, ARPC1A, TNFRSF11A, PHB2, PNPLA8, ADRA2C, ATAT1, PLXNC1, RBM11, FOXO3, FZD7, ZNF675, OLFM1, FYRD1, KIAA0319L, STXBP3, SLC13A3, DNM2, EVL, FOXP2, MAN1C1
Column: pone.0200003.s006.txt--Unnamed_629

Genes (240): MAEL, SPN, MYO1B, PCP4, CACNA1I, ENOX2, SMG9, CLEC4A, PIP5K1A, KISS1R, ANKLE2, PSAT1, PTPN2, POMT1, SVIL, SPINT1, RPL35A, NOL3, PSMD6, TMEM115, POLR2A, NPFF, SIX1, GDI2, GHRHR, GSTM2, HSD11B2, OR52E6, MMP14, PRKAR1A, TBX3, MGAT4B, TNFRSF4, DEGS1, ARMS2, PSMB8, DEFB1, NDUFB3, MMP17, ZBTB1, CCL20, GAS6, HPSE, CYB5R3, CLCNKB, P2RX5, CIB1, CST6, KIF19, CAT, IL13, LRRK2, FRS3, ATP9A, BLK, ADGRV1, SAA1, LPCAT2, KRAS, NDUFB5, GDF7, AKT2, LPXN, CYCS, CTAG2, GLMN, RGS19, STAB1, STK33, CDK6, APOC3, P2RX6, TTC5, SRSF5, RHO, NCOA6, BTG2, KCNE1, DEFB127, MAPK11, TK2, EIF4A3, RYR1, S100A12, UBA52, WDR43, NUDT9, CTTN, WAC, AVP, OR5M11, RUVBL1, PODXL, GDNF, STC2, POM121C, FURIN, IGSF9B, SNAI2, HADHB, TPP2, OR10J1, PLIN2, SAMD8, FABP2, RNF208, FABP4, PLOD3, PPP1R9A, ENG, GNG12, SRC, AR, VIM, RAB21, DTD1, ZP3, YEATS2, EIF6, NEUROD1, FYN, AFG2A, ZFP91, KLRK1, SYT13, OR9G4, RSRC1, NKX2-5, CSNK1G2, SPRY2, MYC, MTM1, CDC25B, HES5, NR2F6, ERLIN1, KLHL3, SEMA4F, ZIK1, HDAC5, CLOCK, CD40LG, RAB27A, CPEB3, SCP2, UBE2B, HIPK1, BRD7, MCRS1, PUM3, RARB, RSAD1, CARD11, CRHBP, CDC42, DCUN1D3, CEP41, NLRP1, MSC, DIABLO, PTPN5, SLC44A4, SMAP1, VTI1A, SNW1, COMP, NOX5, DPH5, TCAP, BUB3, ALDH3A1, KIT, PRKCI, BECN1, ATP1B3, ARG1, PUF60, SCIN, UBE3A, KCNH7, OR5H6, POSTN, VCY1B, CNOT9, PATJ, TOPBP1, ERCC6L, HK2, TAP2, CNTFR, VN1R4, ARID4A, TPM2, WNT3A, ALPL, KCNJ1, SERPINB3, EFNA5, RPL24, WNT6, ASCL5, MAS1, G6PC1, ALKBH1, RAD54B, TET2, DRAM2, CHMP3, MUL1, CD36, FKBP1B, VWA2, OTOF, ADAM8, CYP2E1, BBS7, HOXD10, LDB1, ZP2, ABT1, PRKCB, DDN, RNASEL, FBXW7, NEUROG3, RASGRF1, MICOS13, F3, IFT22, F2R, SLAMF6, PPP1R15B, H3C12, SCN1B, CHRNA7, CCL3L1, PIGW, HSD17B4, ADCY4, CCR1
Column: pone.0200003.s006.txt--Unnamed_630

Genes (241): MTSS1, KAT7, SLC27A5, GABRG1, KYNU, DCSTAMP, DLL1, DLX1, RAB15, HHEX, C5, NEFL, SHPRH, RHNO1, F2RL1, RAF1, CAMK2B, SNX2, AURKA, SMURF2, MOG, MC3R, ARL6, RNF20, KLF6, GPX5, TRIAP1, PARK7, KCNJ9, NAPG, CYP4F2, KRTAP4-11, ATP2B4, HOXA2, HRH1, CCBE1, FLCN, NEK7, ERP29, CCR8, FGF6, CDK19, FGF16, RPL29, H3-3A, RPS6KB2, EZH2, UBB, FIGNL1, HEG1, NDUFA8, GPC2, PRKAR2A, INPP5K, WNT3A, DHFR, IMMP2L, BBS4, SLC9A1, G6PD, CXCL12, S100B, XBP1, GAPT, CD40, SMAD3, CACNG8, BICD2, P2RX7, AR, FST, RPS25, PTK2B, CD2, SLC30A4, UHMK1, IRS2, PKP4, TMED4, OR10K1, SLC2A4, ACER1, NME1, RAB3A, IL7R, RPS3, PRKX, NOTCH1, CXCR4, PUSL1, NGFR, ERAP2, PPARGC1B, PPM1F, INHBA, CEP43, IL4R, CCND1, TBKBP1, PSMB11, BMP7, ADAM9, CA13, MAFA, RBP4, ACP5, PKN2, MICALL2, DMTN, HTR3A, ACTR1A, RGCC, FSTL4, LEO1, CCNL2, NEDD4, KRT32, DIPK1C, OR4P4, PDGFRB, GLRA1, BHLHA15, CENPH, RPS9, RBM15, RNASE8, HSP90B1, TBC1D20, SELE, WEE1, ADCY8, NPC2, CLRN1, SLC7A1, GSTO2, SLC25A2, CCL1, RPL36, PHLDB1, CNOT1, TAB3, LPAR3, F2R, HNRNPK, TPR, EEF1D, SLC26A2, ARFIP1, SLC18A2, CHMP4A, SNAI1, MCM4, NRG2, SHC1, ACVRL1, RHBDL2, FUT2, MDC1, ZMYM3, TOB2, RAPGEF2, PTPN22, FLT4, HSH2D, PPP2CA, ATF5, TRADD, SNX9, SOX11, TBL1X, CDC73, PTCH1, APLN, PIN1, RGS5, KDELR1, DHX38, CRYAA, CYP1A1, POMT1, BMPR2, SBK3, MASP1, DENND4C, NKX6-1, IGFBP2, RPL7, KCTD5, CDK2, PDGFD, FXN, SEMA5B, H3C3, PSMA1, POLG, CANX, GAPDH, TSG101, BEX3, FAM162A, EGLN3, MYO1C, ESR1, CELA2B, CELSR3, SLC9A2, PKD1, HTT, ADRB2, SNPH, CYP7A1, CUL1, CPSF3, PDE10A, CTRB1, DUS2, HTATIP2, SLC18A3, PRKAG2, MPV17L, LALBA, GABARAPL1, RXRA, MTMR2, AKR1B1, NAPA, PDK2, DLD, RASGRF2, SMARCC2, ENC1, TLCD3B, ADH1B, TIMP3, GADD45A, ZHX2, DRGX, ZBTB49, LRAT, SMARCA4, RBCK1
Column: pone.0200003.s006.txt--Unnamed_631

Genes (239): SERPINB13, CMTM1, PHF6, OR51A7, EDNRA, RPS3, IFNAR1, PPP6R3, GREM1, TOMM70, AMY1B, MAPK7, BMPR2, TIAM1, MLLT1, SYPL2, HRH4, PRKAA1, NCAN, MID1, AANAT, SULT1B1, CDH1, DPP10, TFAP2C, LGALS3BP, MNS1, ARHGAP35, NRXN1, RAD51B, SGCZ, NUDT11, CRISP3, HLA-G, GRHL3, TLR9, RIC3, TMF1, GPRC5B, CD276, KCNN3, RDX, OSBPL5, LACRT, PDCD6IP, SORBS2, SLC25A13, NOX5, SAA1, CHD9, TPX2, CEP41, GSR, PAFAH1B1, GATA2, SLC44A1, PARK7, SLC25A36, STAT3, PSMC1, CPNE3, WDR77, P2RY2, RHOA, FTSJ1, PPP2CB, H3C14, GAS7, TSEN54, AMER1, PHEX, STRC, DAGLA, PTH, NOBOX, ABCG2, C1QB, FLT4, TAC1, TMEM39B, NODAL, CCT3, EIF2B4, MAP2K1, FGF18, DPYSL3, PCF11, CHST1, NLE1, IL18BP, BUB1B, UBB, BBS4, PIAS1, SLC8A3, IL2, PIK3R6, IL12A, SCYL2, PTGER3, PHF12, NPY2R, PAMR1, EIF4H, POLR2F, H4C9, KLF15, SLC10A6, CUX1, TNFRSF18, BMPR1B, SSTR2, RPS27L, DNM1, RFFL, OXTR, KRAS, ETV4, FGFR3, SLC25A4, ROR1, PDGFRA, VCAN, HSP90B1, RFC2, HES5, RNF213, MICAL1, RAB1B, RYR2, MTCH1, SLC30A3, SLC25A42, TUBGCP6, SPATA13, ACY3, PRSS58, DACT2, SLC4A10, RPS24, NEDD8, SFN, NR1D1, SAG, PLK1, PDGFRL, BICD1, NUP62, TRIM25, D2HGDH, GBX2, IFNG, EDN2, ZDHHC24, CHTF18, PM20D1, TRPV4, NDUFV3, FN1, IPO5, GAPDH, MGARP, RPS6KA3, LANCL2, H3C13, CYP27A1, BAG6, RCC2, ALX1, MCIDAS, ILK, RPS9, PTK6, SEMA3B, GBP1, FASLG, GUK1, ARHGAP25, PLD2, SPATA24, AQP9, TLK1, TBC1D24, MAP2, HLA-DMB, CUL3, TGFBR3, SNAP25, PMCH, MAP1A, DOK5, MARK2, MAP2K5, EPCAM, DYNC2H1, CPNE6, WEE2, ENPP6, ACVRL1, SMAD2, OR1F1, VAC14, CLCN5, ARHGAP9, VPS13C, TMEM100, KCNC4, HNRNPM, AP4B1, NBR1, PTEN, NPHP4, STYK1, WNK1, LDB1, CLIC1, CDK1, YWHAH, DCX, WNT5A, DLGAP5, CTTN, EIF2AK4, AKAP3, MYRIP, CTNNA1, PPP1R1C, RBM14, SLC39A5, SCN3A, ZKSCAN3, QDPR, CYP11B2, SPN, TBC1D5, NDUFAF1, SNX6, SOD1, OSCAR
Column: pone.0200003.s006.txt--Unnamed_632

Genes (237): WBP2, PRKD1, UGT2B28, ABCC8, FAF2, NRF1, UNC13D, GATA2, KCNMB4, SOX11, OR7E24, AP1AR, TTC28, CDH2, OR8B4, CCL21, STC1, SHQ1, CLDN1, IRF9, THOP1, CARMIL2, DIXDC1, PID1, KAT6A, PHF2, SIRT5, NR2E1, SMPD3, ULK4, PRF1, DRD2, SFRP2, PFKFB1, AHCYL2, DCLRE1B, OPRK1, GOLGA4, MCF2, SYNDIG1, ADGRE2, SF3A2, TUT4, HBEGF, RANBP6, LZTS1, AMOT, HTR2A, PSMD1, BUB1B, ALOX5AP, APOL1, DENND5B, ABCB10, SPAST, ITPKB, CDC123, HLA-F, PPM1E, KCNN3, CYP1A2, C3, SPRR2B, WWP2, PTPN2, SMO, E4F1, MAP2K4, HNRNPK, IFT22, OPN1SW, MARCKS, F11R, SCD5, MICB, PRKAR1A, AREG, NRG2, RHOU, MYF6, ATG3, ARHGAP35, FSCN2, BBIP1, SPN, TNNC1, LRP4, TRAPPC8, MYH3, HMGB2, PRICKLE4, S100A10, NPFFR2, RYR2, RNASEH2B, DEPDC5, TYRO3, HMGCS2, GABARAPL2, MAP7D2, HES5, TTLL5, LYPLA1, NF1, MOSPD3, EIF5, NLRC4, TGFBR2, UBC, UNC13B, GATAD1, DEFB103B, LRRK1, WNT3, CRIPT, ADGRF5, AXIN2, MRPL9, SMARCA4, HAP1, IFITM1, MED12, CACNA1C, MTCH2, WWC1, ITGB2, USP34, AGO3, GP6, CD40, ABCB11, AP5S1, LIPF, MMP1, PMAIP1, UQCC2, GNB4, RET, NAP1L2, PLXNA1, PTPRZ1, PUS1, ZP4, WASF2, KRIT1, KIF26B, TSNAXIP1, FLRT2, PLXNB3, LGI1, PPP1R9A, SDHC, HMBS, PHKB, CASK, PTCD3, PCBD2, C9, CLK4, WIPI1, MMAA, RDH10, NCKAP1L, ABLIM3, OTOF, EXOSC4, CIRBP, SEC23IP, CLN3, PNKP, PXK, USP9X, CD74, GHSR, URI1, SLC6A3, GSTP1, PPP2R1A, RAP1GAP2, PAN2, HEXB, ADRA1A, CCNB2, FBXO2, ACER2, BICD1, ZBTB11, NOX4, NUDT5, YES1, HADHB, DEFB4A, SMARCC2, CCL19, LRRFIP1, PARP11, HUNK, MYBL2, JARID2, UBR3, SEMA4B, CORO1A, CDC73, CFB, RPL10A, NEURL1, SESN2, KRTCAP2, JUNB, GSK3B, MYH7, NLGN2, DPYSL5, SLC22A9, IRF8, IFT56, POLR3A, EZH2, RUBCN, SOS1, CAMKK1, C5AR2, TMEM59L, RFX7, SLC1A5, MAP4K5, HEXIM1, PLXNA4, RTN4, TGFB2, KIF3B, MAP3K10, NPR2, MTUS1, FGFBP1, ADORA2A, VPS36
Column: pone.0200003.s006.txt--Unnamed_633

Paper: PMC6049916 (part 114 of 145)
